Paper: PMC10654077
Source: Rummagene, which extracts columns of genes from supplementary tables. Genes are given as human symbols even where the study used another organism, and not in the table's order.

Column: msystems.00747-23.nxml--ID
Caption: beta-diversity analysis showed significant differences between GC and NGC in most of the data (**Table S4**)  msystems.00747-23-s0008.xlsxComparison of community dissimilarity between individuals with GCs and NGCs as tested using PERMANOVA  Click here for additional data file
Genes (5): RPS18, RPS20, RPS21, RPS17, RPS19
